Paper: PMC12445248
Source: Rummagene, which extracts columns of genes from supplementary tables. Genes are given as human symbols even where the study used another organism, and not in the table's order.

Column: AGE-56-0.nxml-TABLE_1-Gene
Genes (6): CLN8, CUBN, SGSH, SOD1, VPS13B, VWF

Column: AGE-56-0-s001.docx-1-Gene
Genes (23): ABCB1, ASIP, ATP7B, BTBD17, CLN8, CNTNAP1, CUBN, CYP1A2, FGF5, KCNJ10, KRT71, LMBR1, MC1R, MC5R, MFSD12, MLPH, P3H2, RETN, SGSH, SOD1, TYRP1, VPS13B, VWF

Column: AGE-56-0-s001.docx-2-Gene
Genes (269): ABCA4, ABCB1, ABCC9, ABHD5, ACADVL, ACP4, ADAMTS10, ADAMTS17, ADAMTS2, ADAMTS20, ADAMTSL2, AGL, AGXT, AKNA, ALDH5A1, ALPL, AMHR2, AMN, AMPD2, ANLN, ANO6, AP3B1, APC, ARHGEF10, ARSB, ARSG, ASPRV1, ATF2, ATG4D, ATP13A2, ATP2A2, ATP7A, BBS2, BBS4, BEST1, BIN1, C3, CAPN1, CARD9, CARMIL2, CAT, CCDC39, CCDC66, CDH23, CHAT, CHRNE, CLCN1, CLN5, CLN6, CLN8, CNGA1, CNGA3, CNGB1, CNGB3, CNP, COL11A1, COL11A2, COL1A1, COL1A2, COL4A4, COL4A5, COL5A1, COL6A1, COL6A3, COL7A1, COL9A3, CTSD, CUBN, CYB5R3, CYP27B1, DIRAS1, DMD, DNM1, DNM2, DSG1, DSP, DVL2, EDA, EHBP1L1, ENAM, EPS8L2, EXT2, F7, F8, F9, FAM20C, FERMT3, FGA, FGF5, FLCN, FNIP2, FOXI3, FUCA1, FYCO1, G6PC1, GAA, GALC, GDNF, GFAP, GH1, GJA9, GLB1, GTPBP2, GUCY2D, GUSB, HACE1, HCRTR2, HES7, HEXA, HEXB, HIVEP3, HPS3, HSD17B3, HSF4, IBA57, IDUA, IFT122, IL2RG, INPP5E, IQCB1, ITGA10, ITGA2B, ITGB2, ITPR3, JAK2, KCNIP4, KCNJ10, KCNQ1, KIT, KLKB1, KRT1, KRT10, KRT16, KRT5, KRT71, L2HGDH, LAMA2, LAMA3, LAMB3, LAMP3, LARGE1, LGI2, LHX3, LMBR1L, LMNA, LOXHD1, LRIT3, MAN2B1, MANBA, MC1R, MECR, MFF, MFN2, MFSD8, MIA3, MKLN1, MLPH, MOCOS, MPO, MPZ, MSTN, MTM1, MTMR2, MYH9, MYO5A, MYO7A, NAPEPLD, NDP, NDRG1, NDUFS7, NEB, NECAP1, NIPAL4, NKX2-8, NME5, NSDHL, OCA2, P2RY12, PCARE, PCYT1A, PCYT2, PDE6A, PDE6B, PDP1, PFKM, PITRM1, PKD1, PKLR, PKP1, PLA2G6, PLEC, PLG, PLN, PLP1, PNPLA1, PNPLA8, POU1F1, PPT1, PRCD, PRKDC, PRKG2, PSMB7, PTPRQ, RAB24, RAB3GAP1, RAG1, RASGRP2, RBP4, RELN, RETREG1, RHO, RNF170, RPE65, RPGR, RYR1, SACK1G, SACK1H, SAG, SBF2, SCARF2, SCN8A, SCN9A, SDR9C7, SEL1L, SERPINH1, SGCA, SGCD, SGK3, SGSH, SH3TC2, SHH, SIX6, SLC12A6, SLC19A3, SLC25A12, SLC27A4, SLC2A9, SLC37A2, SLC3A1, SLC45A2, SLC4A3, SLC5A5, SLC6A5, SLC7A10, SLC7A9, SNX14, SOD1, SPTB, SPTBN2, STK36, SUV39H2, TBXT, TECPR2, TNR, TPO, TPP1, TSEN54, TTC8, TUBB1, TYR, TYRP1, UNC93B1, VDR, VLDLR, VMP1, VPS11, VWF, XDH, YARS2
